Paper: PMC11384551 (part 2 of 7)
Gene lists read by software from the paper's tables and supplementary files (Rummagene). Names were converted to human gene symbols, whatever the organism studied; row order is not kept.

Column: NIHMS2017679-supplement-16.xlsx-gene_sets-Unnamed_7
Genes (20): HLA-DPB1, HLA-DOA, HLA-DOB, POLR1G, HLA-DQB1, SECTM1, HLA-DMA, HLA-DQA2, HLA-DRB5, CIITA, CD320, HLA-DPA1, CD74, RELB, TAP2, HLA-DQA1, HLA-DRB1, HLA-DQB2, HLA-DRA, HLA-DMB

Column: NIHMS2017679-supplement-16.xlsx-gene_sets-Unnamed_9
Genes (108): IFNG, CD247, IL4, CHP2, PAK6, MAP2K2, MAPK14, NFKBIA, IKBKB, GSK3B, LCP2, MAP3K14, MAPK9, CD8B, PIK3CA, PIK3R5, BCL10, MAP3K8, RAF1, NFKBIB, PAK2, NCK2, NFKBIE, PRKCQ, CDK4, VAV3, RELA, CBLB, MAPK13, PAK5, JUN, CHP1, FOS, CTLA4, MAPK11, PIK3CB, NFATC1, PAK4, PIK3CG, IKBKG, CARD11, MAPK3, PPP3CC, RHOA, IL10, PPP3CA, CD40LG, AKT1, PIK3CD, PIK3R3, PPP3R1, MAP2K7, GRAP2, DLG1, CD3E, NCK1, FYN, MALT1, PAK3, SOS2, PPP3CB, AKT3, MAP2K1, PIK3R2, NFAT5, ZAP70, CD28, TEC, NFKB1, LCK, CD8A, CD4, CDC42, CSF2, IL5, CHUK, VAV1, CD3G, CBLC, HRAS, KRAS, NFATC2, PPP3R2, AKT2, NFATC4, PTPRC, ITK, CD3D, MAP3K7, VAV2, PDPK1, PIK3R1, LAT, SOS1, MAPK12, PLCG1, RASGRP1, GRB2, PAK1, ICOS, IL2, PDCD1, PTPN6, MAPK1, NRAS, TNF, CBL, NFATC3

Column: NIHMS2017679-supplement-17.xlsx-Myeloid_cells-Table_S5_Differentially_expressed_genes_between_fetal_and_postnatal_samples_in_myeloid_cells
Genes (506): USP12, LILRB1, SHMT1, RAMP1, KLF2, CD209, IRF8, CPVL, CD4, TNFRSF18, CXCL8, MYCL, HLA-DQB2, METTL27, SLC45A4, H2BC18, MATK, NCEH1, CCL19, AP1B1, TNFSF15, MEF2C, YIF1B, MMP3, IER5, CCL7, TMEM86A, KATNAL1, H4C2, LIMCH1, ALCAM, TMCC3, SUMO4, BLVRB, PANX2, SH2B2, RNF24, CAMSAP1, CNPY3, CYSLTR1, ARHGAP17, CORO1A, GRIP1, ADGRE3, NCF4, ITGAX, KLHL15, ADGRE1, NTRK2, PRAM1, ZNF620, CD14, CCL3, NRIP3, HDGFL3, P2RY2, MSC, VSIR, FLVCR2, SMIM3, LOXL3, BLNK, MREG, SQOR, ARHGAP4, MAF, ICAM2, PYCARD, CSF1R, CD300A, IL1R1, TNIP3, ADAMDEC1, JAML, CCR7, GPBAR1, CD36, TNFSF9, LRP8, ATP13A3, SERPINB2, CHN2, SLC29A1, EID3, PRKAR2B, WWP1, SLC41A2, NR1H3, CXCL10, CD44, DNAJC5B, SASH3, AIF1, DENND1C, KLF4, ULK2, SPP1, TM4SF19, ZER1, NFATC1, MAN2B1, SLC11A1, TMEM163, GNG8, TXNDC16, ZFP36, SERPINF1, PIK3CA, MCOLN2, FOXRED2, CPA3, PSEN2, SPNS3, ASPHD2, ZNF438, FRMD4A, CDYL2, IRAK3, TPSAB1, FAM110A, ABL2, S100Z, CCR2, ARRDC1, CD200R1, TNFRSF13C, WAS, OTUD1, SELENOP, CLIP4, PRELID3A, CLEC4A, TMEM106A, CCL24, CORO1B, PLEKHM3, VAV1, KCNK13, INSM1, AOAH, CARD9, CETP, HPSE, FNDC3B, CD163L1, ARHGAP22, CST7, TMEM107, AFF3, ADGRG5, LPAR5, CD244, HIPK2, NFATC2, CASP1, TRIP10, CX3CR1, JAKMIP2, A1BG, AGRN, DNAJA4, GCLM, MYPOP, SELL, CAPG, IPCEF1, LAMP5, SLC9A7, AQP9, RIT1, SOWAHD, CD1D, PLCB2, OLR1, ADCK1, AHRR, PRKCB, LYVE1, PLD4, CCL18, GIMAP8, TUBB6, TNFAIP6, ZNF467, FOLR2, TSPAN33, GATA2, TRAF1, ANXA2R, ALPK2, ITGAL, DENND6B, ENPP2, MS4A2, LILRA5, HRH1, GIMAP7, SLC49A4, RHOV, ACSL1, ALOX15B, CEBPA, MAP3K20, CCL17, MS4A6A, KIF17, HMSD, FAM20A, ABCG2, RNASET2, CD33, MILR1, TNFAIP2, RPP25, CYTH4, TENT5A, CD300E, RAB12, PDE4A, SLC39A8, P2RY13, P2RY10, PRKCA, RGS18, CALHM6, MBD2, TPSB2, PLAC8, DISC1, CHML, FCER1A, HVCN1, PLXNC1, SLC18A1, THBS1, NRROS, HCAR2, HIVEP1, SLC7A8, RGS2, PNOC, CPM, SDR42E2, RETN, SIPA1, FOXD4L1, SLC2A6, CBFA2T3, SCN4B, STON2, NXF1, SLC6A6, RTN1, MDFIC, LST1, RNASE1, GHRL, GIMAP4, KCNAB1, CSGALNACT2, CD84, SECTM1, FLNA, DLGAP3, ZNF710, PCDH12, SLC36A4, SULT1A1, MS4A4A, SLC16A6, CRLF2, NAGK, H2BC15, CCDC170, PDK3, DDX60L, BMAL2, GIMAP1, TMEM156, LY86, NBPF19, EYA4, SFMBT2, IL1A, ERGIC1, TRAFD1, IDO2, TREM1, NRXN2, H2AC19, MAP4K4, DEF6, LGMN, H4C16, H2AC8, RAB3IL1, CD109, H2AC11, P2RY6, RYBP, LHFPL2, APOC1, ARMC9, S100A8, PTGIR, RAB39A, MSANTD3, TPST1, CD300LF, LRG1, KIT, S100A9, DENND5A, TBC1D13, TNFRSF9, IRAG2, POLN, TBC1D2, ITGA5, ACRBP, IGSF21, CBR3, IL6, ANTXR2, NCKAP5, FCGRT, FAM89A, PDE6G, CACNA2D3, IL18, INPP4B, NUB1, PTGES, MCEMP1, SCNM1, RFTN1, SLC67A1, NR4A2, POLD4, TIPE2, PYGL, SIGLEC7, CD226, RASGRP4, SLC29A3, HRH2, EVL, TXNRD1, TLR10, WNT5A, B3GNT5, DRAM2, FLI1, CTTNBP2NL, IL2RA, NCKIPSD, WNT5B, LILRB5, CLCF1, LDLR, FCGR2B, TCFL5, ITGB5, SLC18A2, ANKRD33B, TRAPPC10, DENND4A, PLVAP, ASAP1, FOSB, IGF2R, CRYBB1, SLC7A11, HS3ST3B1, KCNMB4, HCAR3, CACNB4, CXCL5, ARHGAP9, GADD45B, SDC2, CD28, BIN2, FCMR, BAG3, RHEX, TAGAP, C1QA, RNASE6, IL15, F13A1, EREG, BCL2L11, GPR34, PPARD, CEACAM21, GPR157, C1QC, PLB1, CAT, FES, UTRN, TGFBI, NAA25, IZUMO4, ZSWIM4, CALCRL, SLC12A5, GATM, SIGLEC11, CYP1B1, PSD3, H4C5, CD200, SLC11A2, CLEC4F, SLC1A3, FSD1L, ATG4C, ORAI3, SIGLEC5, FLT3, ETV5, SMPDL3A, GNG7, TNFRSF4, LY75, IDO1, H2AC4, BACH1, C1QB, H2AC16, AIFM2, TMC8, RAB20, SLC46A1, IRF4, ASGR2, CLEC4E, PIR, RGS14, HLA-DOB, COQ2, HSPH1, HSPA6, SLC40A1, CD274, LPAR6, KCNN1, SNX18, RYR1, CLEC5A, CXCL1, FYB1, JARID2, PPM1N, PFKFB4, FCGR1A, TNF, PPP1R3G, SHE, MYO1G, TNFRSF10D, CD180, RNF144B, AURKC, LIMD2, CCL22, NCCRP1, SLC44A1, SLCO5A1, S100A12, ATP13A2, SRGAP3, ZFAND2A, CD80, HLA-DRB5, PLTP, TESC, ADAM19, MAP3K14, ZDHHC19, VIM, LRP12, LAMP3, ZG16B, ITGB2, LGALS8, ASCL2, ITGB7, CEBPD, ITGB8, NIBAN1, OTULINL, MMP19, RAB8B, PLA2G4C, ARHGAP10, HCST, SUSD3, SIDT1, ABI3, PTCH2, GPR35, ANKLE2, NAIP

Column: NIHMS2017679-supplement-17.xlsx-T_cells-Table_S5_Differentially_expressed_genes_between_fetal_and_postnatal_samples_in_T_cells
Genes (2220): RFC1, ARID5B, ASF1B, SMOX, RIOK2, IER5, FABP1, TCAF1, PARK7, TTC1, CENPH, TMEM70, MTURN, CIAPIN1, EPHA4, LAMTOR2, PSMD11, VDAC1, ZMYND19, GLRX2, GINS2, KMT2B, SNRPA1, TMEM158, MT1F, KLF7, LIN9, POLR1D, BID, GEMIN8, TBC1D7, PERP, ACAA2, BUB1, TSPAN3, AIMP2, GCSH, UTP6, CKS1B, COL6A1, CDK7, COPE, RUVBL2, SNX4, ZNF467, LYPD3, CYSLTR1, USP39, GRK3, CTDNEP1, HSDL2, RHOU, LRRC75A, AHSA1, GTF2H3, PLEKHM2, IFT74, PFKP, DNMT1, IFIT1, CA10, NUSAP1, SUPT16H, GNPDA1, KIF18A, APOC3, SNRPF, SOX4, FGFR1, PFDN6, EIF3I, PDHB, RASGRP2, EIF5AL1, TMEM11, DCTPP1, ACVR1B, ALDOB, LUZP1, RMI1, MMAA, CSGALNACT1, GNG8, DDX28, AP1M1, ABCD1, NUDT16L1, IFT54, ZCCHC14, SERPINB8, RAI1, VPS35, MYDGF, ABCB7, LAG3, TCF7, KIF2A, ALG10B, CTSW, LRP6, EIF3M, EZH2, SDHAF4, BEND5, PPAT, NSFL1C, CCL3L1, CLPTM1L, TMEM97, CD69, FOXRED1, CFAP36, UBE2F, CKAP5, ANKRD16, SEC11A, FADS1, UBE2G2, RAD23B, HILPDA, ARHGEF12, CAPN12, SNTA1, KMT5A, CCNA2, VCAN, TTYH3, ZNF326, TIPARP, TTC32, AP1AR, NEK2, PBRM1, MAP3K12, HAUS1, NDUFS1, MRM3, PLAGL2, YAE1, ZNF462, RB1CC1, DUSP1, DDX52, GGH, FBXO36, CENPF, MFGE8, BORA, ATP5PO, TFPI2, ATP5PD, CCT7, ARRB2, PDCD2L, PLEKHA5, PDCD7, DHFR, SDCCAG8, FABP2, GIMAP7, PPP2CB, HAPLN3, ALKBH7, TNFSF11, CEP55, HDAC1, TMEM177, CNTLN, DNAJC2, E2F5, RBBP4, MAEA, UBAP2, IMPACT, RTP4, RGS10, MAP2K2, POLR1G, ADAMTS6, SLC3A2, RHOBTB3, SNRPE, CCR5, ZCRB1, DERA, DCTN2, KLF6, ATXN10, GZMA, SMARCD2, DAPK1, SEC14L2, FEN1, ATIC, HDAC4, TENM1, ATP5F1C, NLE1, OR2A25, CENPE, LGALS3BP, RGS2, CCNE1, LDB1, CRNKL1, FRG1, DHRS4L2, HBP1, MYH10, LFNG, NUP42, ADI1, HNRNPR, GKAP1, PCCB, DSN1, MPV17, MCM7, RTCB, ZC3H15, PTK2, EXOSC6, CD38, CRIP1, PCK1, ZDHHC9, SFMBT2, NDUFC2, HNRNPAB, CHMP2A, CITED2, N4BP1, MTX1, BOP1, CCR4, MDH2, SOS2, TXNDC9, EPRS1, S100P, MTX2, DHX8, GTF3C4, CDT1, NDUFA8, RBPJ, SNX8, ZNF710, IKBIP, HMCES, FARP1, CCDC86, SAC3D1, CDCA3, POLD3, ZNF711, UBXN7, TTI2, SNRK, ZYG11B, CENPU, ERI3, PSMC1, ZG16, NCBP3, KNSTRN, CLIC4, USP49, DBN1, MXD3, RCOR1, SIAH3, PLIN3, MAP3K1, CCDC28B, DNTTIP1, DIXDC1, PSMB2, S100A11, MYL5, PIAS2, ZSCAN21, TACO1, GTF3A, H2AC20, AP2S1, TCF7L2, MAFG, SUOX, ERAL1, RPP40, ORAI1, PDS5A, APPL1, RAD18, POLR1H, NDUFAB1, NUFIP2, ZSCAN30, YBX3, TOP2B, SLC36A4, WDR45, SHCBP1, AGMAT, MPI, LZIC, SUPT4H1, SET, TCERG1, DMAC2L, NEURL1, PARD3, SUCLG1, SATB1, CTPS1, CNP, ZNF292, RAB2A, WRAP53, SLC16A10, HLA-DPA1, TERF2, POLD2, DDX20, PXMP4, FBRSL1, PTRH1, TNFSF10, CCDC106, ATP11C, EID1, SPARC, TXN, EXTL2, H2AC8, YEATS2, PITPNM2, TXNL1, KDM1A, LRR1, ARL14EP, ATP5IF1, NDUFAF2, ZBTB11, EPB41, NFKB1, ABTB3, SAP30, TUBG1, PSMC6, BCL7C, EIF2S1, NUMA1, PDCD4, BRD4, METAP2, PIK3C2B, BPTF, DAAM1, NELL2, VDR, RRAGD, MBOAT2, XYLT1, ZNF593, TMOD3, RETREG1, COPB2, GEMIN5, NUF2, RALBP1, TUT4, SF3A3, ELK3, SLC25A28, EID2, MED18, ETFB, MAP4K2, HSDL1, GLRX, UBE2C, AEBP1, KIFAP3, GUCA2A, STK38, NUDCD1, BYSL, VPS25, WDR3, TOMM40, ZNF8, TSNAX, FAH, CITED4, HRAS, RPAP2, NOL11, TENT5C, TRMT6, NUCLEOLIN, MAML1, OXSM, TTC9, QPCT, ZNF704, SGO2, RAD51AP1, ARSK, ZNHIT6, ABLIM1, NDUFV2, CENPP, REG1A, RUFY1, FANCI, REXO2, H1-4, PHGDH, ZNF93, SDHAF3, UBE2R2, SBK1, WDR33, MARK4, PCSK5, TCEA2, TFPI, ROCK2, ZNF444, QSER1, MAD2L1, IER3, MICU3, DNAH14, ZNF787, AKAP12, GCNA, ECHDC1, TAF1D, RFC3, SIKE1, UBA5, RGS16, TM4SF1, TCF3, CASP10, SLC19A1, ATP11A, IK, TXNDC17, PSMD7, RAD51C, ACBD3, KRT1, RFNG, PSMB1, GBP4, CEP19, PTEN, RBM22, PGM1, IPO5, SFXN5, TET3, RCL1, QPRT, BAG1, NEDD4, HSD17B10, GSPT2, SARDH, KLRC2, EIF3J, PRKDC, NTAN1, PACS1, NME1, BMS1, PPP1R7, FKBP3, CDCA5, METTL21A, ADGRL1, PITPNA, RASGRP1, GNG5, CTSL, NTS, B3GALT6, FBXO5, PUS3, NUDT1, CERT1, FNTA, NUB1, NOP14, NDC80, UBE2T, PAK2, CCT8, RALGPS2, H1-3, DUS1L, ARPC3, STK40, SMC4, DPF3, HIF1A, MFSD12, SYNCRIP, TXNRD1, U2SURP, VKORC1L1, UQCRH, SERPINE2, PRAP1, ATP5MC3, LMNB1, PPP2R3B, CEP57, YARS2, RASSF2, PLAAT2, ITGA5, MUC2, PLRG1, FCGRT, UTP11, CLIC3, BOD1L1, H2AC11, ITGB1, STAP1, TAF15, ZNF883, AIFM1, TMPO, MTCH2, LPCAT2, ZC3H13, IGFBP2, BCCIP, ARHGAP32, PLAC8, RPF1, STOM, CWC27, BASP1, AHRR, IMPDH2, SNAPC1, CD8B, FCRL3, SYNJ2, COX5A, ALAS1, HMG20B, TCP11L2, TBL1X, DYNC1LI1, TMEM39B, IFI27L1, NOSIP, TPM2, GIT1, ZNF775, CENPW, ZBED3, CYC1, TMEM223, MT1H, ZNF358, HADH, NEMP2, DPCD, CD27, HINT2, TMEM102, MMP1, NIT2, HES4, UBA2, KIR2DL4, COL3A1, SYNM, TP53I3, MXI1, ABRAXAS1, SHMT2, DMAC1, ASRGL1, NEMP1, NOP56, PDAP1, MKI67, LRRC42, IRGQ, CCDC191, PRDX2, MAD1L1, ZNRF2, TBX21, GPR34, SMARCE1, SFT2D3, BMP2K, IGF2BP1, TMEM204, BTBD8, PSMA1, PPM1G, MCOLN2, EIF3A, MPP1, DNAJC15, ATF4, CCDC102A, TCAIM, GPC2, SCML1, MORN2, GPALPP1, ZCCHC3, SDHB, STMN3, CENPB, SRM, SLC27A5, TFDP2, MAP3K2, SPINK2, AP2M1, NCAPG, HDAC2, CAMLG, PHB2, ZBTB1, KLF9, SUCLA2, DIP2B, UROD, CDK5, UBFD1, AHCYL1, PWP1, SYF2, CHCHD1, ISG15, PRDX3, EEF1E1, CIB2, EIF5A, POGK, BARD1, CD59, GRK4, BICDL1, COL1A2, CD8A, SERBP1, SCO1, TXNL4A, BEX3, HLA-DRB1, LST1, MAPK3, EVA1C, CBX4, TRUB2, NDUFS3, SNRNP25, UHRF1, CCNB1, PDCD5, SMAP1, MAGI3, HNRNPD, AP1S2, CTSB, TRIP4, MARCKSL1, IFT38, SLU7, MARCKS, SLC25A33, NCS1, CCDC74A, TRIM8, MT1G, METRNL, PPP2R2B, RRM1, RAP2A, LSM14B, ZNF219, AGPAT5, RDH10, HBA2, UTP18, OCIAD1, STAT1, RIDA, KYAT3, RABAC1, DYNC1I2, TOP2A, EVA1B, SUV39H2, PPFIBP1, LDHA, TFAM, EIF3B, TWF2, CTNNBL1, HOOK3, ENTR1, MCM3, LRRC40, GNAI2, ACTR6, ERBB3, SOX12, EMC7, S1PR1, SSB, MAPK9, MAP3K20, ARG2, FBLN1, INO80, GTPBP8, ESD, CPSF3, TARS1, SPICE1, DYNLT2B, GLRX3, VAT1, NTMT1, GEMIN4, RBP1, CAMSAP2, PDCL, ARL4C, PGD, HAT1, TMEM208, BTF3L4, SWAP70, HCST, LRRN3, CLCN3, BORCS7, IFI16, CENPS, MRFAP1, SMARCC1, NDUFB4, MSRB2, H1-2, ANKRD11, CIP2A, MCM2, SDCBP, TMEM186, GPKOW, HACD3, LTA, MCAT, DDX55, TRIM28, MYC, MAGED2, RAMP1, TOMM20, POLR2G, SENP7, TESC, COQ3, NOAZFP, IRF2, RILPL1, SP110, CETN2, TFDP1, YBEY, P2RY8, PSMD6, ZC4H2, ITGB3BP, PCNX4, PFDN4, CDK2, SLC4A1AP, CARM1, RYBP, ZSWIM7, CMPK2, SLAIN1, BIRC5, ITGA2, ADD3, EIF2S2, PPP4R2, ZNF580, IMMT, DARS1, ZNF649, FASTKD5, TRIP6, SF3B6, RBM41, PCMTD2, ADIRF, COQ9, DACH1, AP3M2, CMTR2, PRPF31, SP140L, HBS1L, ZNF579, EAPP, SUZ12, OSER1, SPHK1, RSAD2, PAK1IP1, WDR75, ZCCHC9, GSTZ1, XRCC5, RPA3, UBE2B, MED27, TUBB2B, CCNY, TET2, PXMP2, KDM7A, DGUOK, PMF1, MTAP, SPIN1, CHML, SSBP1, COPS5, AKR7A2, ZNF24, SRRD, GBP2, LRRC8A, CUL2, UMPS, SCLT1, PDE4A, GNAI1, TLE5, AGPAT4, MAP1B, PSMC3, SLC66A2, ZXDC, CENPX, EFL1, DNAJC7, MTA3, USF1, EVA1A, TSPO, CCDC167, KRABD5, DDX21, LGALS4, KANK3, GNA12, THOC7, UBTF, ZNF90, CHAC2, PLAA, PDE9A, BCKDHB, ZBTB18, HPGDS, NME4, CD5, CLNS1A, MAML2, SREK1, ICA1, APOM, CEP97, COL6A2, MIS18A, TRIM73, TRAPPC2L, LRWD1, ABHD17A, FIBP, ZNF260, IGF1R, NKD1, UTP15, CD101, WARS1, EXOSC7, TAF4B, SCD, RMI2, PRPF4, JOSD1, TRAF4, VDAC3, NUDT7, CFAP20, MAD2L1BP, ARRDC2, ABHD8, CD84, CHST2, AIMP1, DHRS3, TIMM13, IKZF4, TAF10, INCENP, ISY1, ENDOG, SSBP3, ACTR8, SH2D1A, SAMD1, WIPI2, DNTTIP2, FOS, MCFD2, SH2D1B, ETHE1, CAMK1, SLC12A7, TLN1, UQCC1, CBR3, CNOT2, XRN2, PGP, ARHGEF6, DAD1, QTRT2, TPGS1, ANKRD26, UBE2S, OARD1, GTF2F2, HTATSF1, HDAC7, CENPN, CCR6, NDUFA9, EXOSC5, PCNA, KPNA4, GATD3, NDUFB3, RNF141, PCBD2, HSF2, KNL1, TUFM, ERVH48-1, THOC2, CDC25B, HSPA6, PCLAF, MFAP4, MSL3, DPP3, ZNF606, ZBP1, PSMD1, TRIM24, ASMTL, KLHDC4, SNX2, MAP1LC3B, SMC2, PLXDC1, TMEM63A, PRKAR1B, NUMBL, MALSU1, PHF20L1, SAP30L, APOBR, TESPA1, MPZL2, POFUT3, ENC1, TRAPPC2B, HLA-DPB1, DCHS1, GAR1, STAG2, SLC16A1, TMEM14C, YWHAB, MAGED1, RAB13, ASIC1, GATB, QKI, SPTBN1, CLPP, VIPR2, ITPRIP, RMDN1, INTS10, RIF1, RASA3, SPINDOC, ARL8A, KCMF1, PAIP2, SRSF9, DYRK4, PSMD14, DENND5A, LEF1, FARS2, PSMD8, PHGR1, SVIL, HSD11B1L, UBL7, MOSMO, WBP4, ABCD3, SKIC8, CDC5L, PDHA1, MSN, TPR, PRDM1, POC1A, PGAP2, MEST, GMPS, NT5DC2, PLLP, DOCK7, FKBPL, JUP, ZNF408, VPS36, LAP3, WDR77, AURKA, NUDT9, MTHFD2L, CCT3, CCAR1, NBDY, VRK1, PSAT1, CNKSR2, NCAPH, GPR55, SS18L1, IFIH1, PNPLA4, FUT8, RASSF8, DEXI, ATP6V0B, VEGFB, GNAQ, METTL13, GTF3C6, MAGOH, RAB11A, APBB1IP, ATF7IP2, GALNT1, SMAD3, ITM2A, PGM2L1, TOP1, TMTC4, PHC2, ALPK1, ECI2, GPX7, ZNHIT1, PDE6G, PSMA5, ARMCX1, CENPK, TSFM, IFT43, MLLT11, SNX6, PRRC2C, BLMH, VMAC, ZNF222, ETV6, ENO1, UBN1, RPP14, LHPP, RIOX2, RBP2, ZKSCAN1, HMGB3, EMP1, NAT14, CHEK1, CAPNS1, MYB, GIPC1, DCPS, TPRG1L, SREK1IP1, TIPE2, GPR183, GTSE1, EEF1AKMT1, KIF2C, H2AJ, DTYMK, POMP, KDSR, FH, PSMD4, TK1, ELOA, SMAP2, COPB1, RFXANK, ST6GAL1, GYPC, LMO4, CLYBL, SMARCAL1, APEX1, CHKA, RBM15B, PRMT2, GEMIN2, FDPS, TPRN, OTUD7A, JAGN1, COMMD9, ZHX3, PIGX, PODXL2, YARS1, BCL11A, IKBKE, ENTPD1, AK6, GMFG, NREP, PKIG, IGF2BP3, MXD4, LRRC2, COMMD4, TMEM238, CHD4, PPIL4, MLLT3, PGAM1, PSMA7, ZMYM4, TRIM5, PFDN2, UPF3B, PRMT5, CDK1, ASB8, GAMT, CWC15, CKAP2L, LGMN, ODR4, APP, TALDO1, NDUFA10, WDFY2, LRRFIP2, FBXO45, CCT2, NDN, KIN, TMEM126B, RBM38, NSMCE4A, MAP4K4, YTHDF1, PALS1, DYRK2, GSK3A, CUX1, GNL2, ZNF785, CBX8, SLFN5, CTR9, HSPD1, LARS2, DDX18, ERMP1, NUDCD2, VPS4B, ADAMTS10, NDUFB6, HK1, CDC34, MFAP1, PSMC4, CCT6A, RAB21, MTHFD1L, PSMA4, ZC3H18, CLSPN, MAGEF1, ZC3H8, CENPA, SCCPDH, SRPK2, MCUB, SLC7A6OS, CXCL2, TYMS, UQCRC2, ARPC5, SRA1, GBP1, TUSC3, TRIM21, MEX3D, FCRL6, PSMB3, S1PR4, ZNF793, NCOA4, DNAJC8, SI, STK24, KIF11, UPP1, TPX2, HEBP1, SRP72, REC8, FUNDC1, DCTN6, FAAH2, TLK2, CBX3, SCRN3, MACROH2A1, BNIP3L, FABP6, KRT18, RABEPK, CTNNAL1, TTL, CCDC174, N4BP2, SNN, UFL1, PBDC1, RNF7, ZNF708, NDUFA6, PGAM5, CCDC25, ICE2, CCDC125, GAL3ST4, FLNB, THAP4, WDR12, ZNF154, COPS3, MAP1A, OSBP, XPA, KIFC1, SKIL, CDCA7L, NTPCR, TACC3, RP9, SPATC1L, RCC2, PHF19, VIPR1, RRP1B, NSA2, CDC6, DOP1B, CISD1, HVCN1, POLR2E, ESR2, TCFL5, RRP36, AARS1, MAIP1, AHDC1, PTDSS2, PDGFA, NDFIP1, ZNF69, PLGRKT, WDR54, ITGA6, PPP2R2D, KANSL1L, SGF29, NUP37, KIF14, TRAP1, KRAS, PSMA2, HBG2, JUNB, PSMA3, SELENON, PSMG2, HMBS, DPH5, PSD, NOP16, SESTD1, ZNF486, RIPOR2, AAMP, YPEL4, DDX46, SSR3, CDCA8, PPP1R14B, HADHB, KLRC1, TKT, CHD1L, TIPRL, CHAF1A, NFRKB, ZNF667, PDRG1, OCIAD2, CCN1, RAMAC, TRMO, SEMA4C, TMEM237, TPRKB, SMC3, EIF6, PDXK, FRAT1, SPON1, TFEB, UBTD2, ZBTB16, EIF2AK4, MMADHC, AHI1, TAMALIN, FHL3, IFNGR2, COPZ1, ZNF71, OSBPL8, NDUFS4, KLF3, TDG, STRAP, ATM, THRAP3, MAN1C1, CEP295, DNAAF4, PTGIR, UBE2L6, ZNF22, SLC18A2, RAC3, TTR, PLEKHA2, NUP43, FASTKD4, SLTM, GZMH, HDGFL3, PGK1, CPNE2, CCNB2, SAAL1, NOC3L, PPP1R12A, COL1A1, RCN1, HEBP2, MSH6, RAB18, SLAMF7, TCF4, WDR48, COPRS, CDC40, RPAIN, NIP7, ATXN3, WASF2, NDUFB8, CAMK4, SNRPD3, ZNF215, PHF23, PWWP2B, HSBP1, PLCL1, CD55, HMMR, COIL, DECR1, ZNRD2, KLF2, PNN, DPH6, PPP1R14A, FAHD2A, ZFPM1, PLAAT3, CSNK2B, ARHGAP11A, PGLS, TSG101, TADA2A, ADH5, NANS, FNBP1L, VGLL4, ACTR10, SELENOM, CD160, PMEPA1, TUBB4B, ABAT, PRDX1, MCTS1, RUVBL1, TSPAN2, CHI3L2, MBIP, RANGAP1, PDK2, ALG1, KIF20B, TM7SF2, TNFRSF12A, HES1, DDX49, PTGER4, PYCR1, TFG, CXCL8, ALYREF, TTC7A, PSMD3, MAL, KLHL22, RPA1, SSH2, PFKFB3, PKD2, ZNF512B, LAS1L, EBPL, BOLA1, PTGDR, RPP30, PLIN2, TAF1B, USP31, APOB, ROGDI, TSEN15, UCHL5, MYL12B, RAP2B, IGF2BP2, TRMT10C, ASCC1, BCL3, CUEDC2, HBA1, PSMD2, WDR74, PDE7B, ZNF174, SELL, CCDC171, NONO, IFNG, LIMS2, COA6, RCAN1, KLRC3, THUMPD2, FBLN2, RGCC, MRGBP, CDHR5, GSTO1, GMNN, BRCA1, ZNF789, HYLS1, SPINT2, CACHD1, MYEF2, IFT57, ZNF726, WHR1, GHITM, ACTN1, CNPY4, TROAP, MND1, SPACA9, RFLNB, MTPN, SPDL1, HLA-DMA, YPEL3, ATP5F1A, DEFA6, ZFR, PAG1, BTBD6, PTRHD1, NECAP2, POLE3, SIAH1, GAL, ANPEP, UBE2M, GRAP, MOB2, PSMB5, ZNF85, RACGAP1, PDCD6, ZWINT, RAE1, MCTP1, CASP3, SKP2, MGAT4B, YPEL2, ZNF283, ITPRID2, SLC25A12, PRPF40A, DCTN3, TSR3, CFP, B4GAT1, GTF2B, PAICS, EPB41L5, LEO1, RPAP3, IFI27, SNRPB, RNF181, SERINC5, PKMYT1, TCEA3, FOSB, RFTN1, NIF3L1, ZNF581, NSDHL, NAA20, SPINK4, TNIK, VCP, MORC3, CDK2AP1, MZT2B, CERS6, CSNK2A2, ABRAXAS2, DDX39B, PSMD13, PSME2, LXN, MFF, ZNF777, PTPRK, ITPA, POLB, TIGD5, MXRA7, CCL5, TIPE1, ATP6AP2, FAHD1, PPIB, EMP3, SRR, CREB3L4, TRIOBP, CARHSP1, TIMP2, NKAP, SLC25A23, RTRAF, PCMT1, BAG5, RPUSD3, MCAM, EXT1, FLT1, ZNF439, NDUFB11, COMMD3, ZBTB38, PPP1R35, UBR7, STC1, POLR2A, GPN3, MPG, COPS4, MCM4, NOB1, FAF2, ANKRD28, GZMB, MDH1, USP47, GSTM2, MRTFB, FBXW9, E2F3, NDUFA12, ERCC2, TRAPPC4, RAD21, LDHB, INSR, MTR, FNDC10, H2AC6, ARFGAP3, USP3, PRDX6, MX1, DCPH1, LMF1, PGM2, CHEK2, SSBP2, DUSP14, MSH2, NET1, FIP1L1, PLA2G2A, GLUL, WDHD1, DNAJA1, PSMC2, MCUR1, KDM3A, TMEM123, CACYBP, DMAC2, SNW1, FGFBP2, AVEN, THAP8, NAMPT, ZNF200, HOPX, RAB25, GPR146, ADK, AREG, TBC1D24, MYBL1, EEF1AKMT4, PTK7, JAG1, THUMPD3, HDGFL2, CST7, IARS2, METTL2A, HELLS, PDE4D, UTP3, FBLN7, PDIK1L, AASDHPPT, ANP32B, ATP5PB, NARF, PHF10, WDR18, PLAG1, DENND6B, CHST15, PRMT1, HDHD5, HMGA1, CDCA7, RBM28, LRRC8D, NIPSNAP2, KLHDC3, FOXM1, CREM, CLTA, PDCD2, ZNF677, COA4, CEP57L1, CCL4, DEF8, UPF1, DGKA, EIF4A3, CDKN1C, DNAJC21, OAS2, MPHOSPH10, RRP8, PARPBP, FBXO34, VPS28, PRF1, MTUS1, TIMP1, ZRANB2, ADPRS, ULK2, CRIPT, ZFHX3, SDE2, E2F1, NCAPD2, SEL1L3, CSNK1G2, DCAF13, PIGR, CPNE1, GART, PTRH2, PSIP1, CBX1, RPP25, NOA1, UBXN4, EXOSC2, TBC1D15, BZW2, UBE2E2, ATP6V0C, SUGT1, BACH2, PDCL3, TIAM1, EIF4EBP1, MT1E, PAK1, TIMM8A, AGTPBP1, TMEM156, NCKAP5L, PMM2, PDE3B, POLR2H, TIMM8B, SINHCAF, CTU1, DTWD1, GSTM3, CLEC11A, DCN, PARP9, EIF5, CKAP4, ACAT2, IER5L, CKB, CCDC152, PTN, ZMAT2, NKG7, DEK, CASP6, ANAPC10, SMC1A, NELFB, BTBD3, SORD, PSMB8, CMTM8, PDK1, TAGLN2, SPC25, HSP90AA1, RABEP1, KIF23, SGO1, LAT2, PAFAH1B3, RIOK1, LAMTOR5, ZNF738, ATXN7L1, ISCA1, SRPK1, ATL2, CEP170, CD109, IL23A, H2BC9, TRANK1, CCL4L2, LEPROTL1, ICOS, ATP5PF, PALLD, LSR, PAQR4, GIMAP1, ZNF639, PHF6, HSD17B8, PEX3, ZFYVE28, PKM, S100A4, SLC25A42, PSMB6, ZNF480, DLGAP5, CHD7, ST6GALNAC1, CUTC, MACROD1, ATP8B4, DPPA4, SHLD1, PSMD10, REG3A, NDUFS6, USP27X, GNG11, TGS1, SEC13, MCM6, CALD1, LARS1, LARP1, DYNC2I2, PLEKHO1, COA7, TNIP3, ECH1, MACO1, METTL5, UTP14A, HDDC2, CD28, PEAK1, KIF21A, ATP5F1B, IPO4, FOXK2, CIRSR, CTDSP2, PKIA, VANGL1, THEM4, R3HDM1, MPZL1, APIP, KIF4A, SNU13, ADA, TMEM65, SETMAR, DEFA5, YY1, MAML3, BEX4, AGFG1, TAPT1, LIG4, SERPINF1, NUFIP1, SLC25A5, ACBD6, PSMC5, ID2, GIGYF2, TPGS2, CDC20, SAMM50, LACTB, RRP1, NAALADL1, UNC45A, SEPHS1, NSMCE1, UBE2H, GLRX5, GPATCH11, ECT2, RALA, NOG, NDUFS5, SLC26A3, PPA1, SMARCAD1, HIVEP1, TUBB6, H4C5, HPF1, APOA4, UPF3A, ST8SIA1, ADRB1, STMN1, EBNA1BP2, AQP3, RCAN3, KCNMB4, SAMD3, ZKSCAN4, TUBA1C, ATXN7L3B, PRKCI, H1-5, IL6ST, ITGA1, DEAF1, PRKACA, RAN, ZDHHC3, PASK, XCL2, PACC1, MMUT, PHB1, DHX40, MASTL, AKAP8L, HDGF, SKA3, POLR2J3, SYNGAP1, KPNA2, BCL7A, BRI3, OPN3, BRD7, TES, ROBO1, WASHC3, ENY2, KIF15, ZNF445, CBX2, REST, RBFOX2, PSMB4, PUF60, EMC8, GTPBP4, S100Z, OLFM4, NKAPD1, IGBP1, CCDC127, SYNE3, PLK1, EFTUD2, ILF2, VTA1, APRT, PHAX, MRTO4, NPTX1, ACOT13, PUSL1, PAAF1, CXCL3, PARP1, NTHL1, ACBD5, RRM2, ID3, BPHL, HSP90AB1, HOOK1, NOL7, COA8, OLA1, GTF2I, NMI, PANK4, CEP78, ZNF714, ZNF771, CTU2, MYL6B, GPR155, CINP, MGST2, NDUFS2, CLPX, NIPAL3, CD81, DNM2, BPGM, NASP, HJURP, PPP2R5D, CCNF, MTERF4, CD70, FRAT2, SLC25A36, CLP1, ORC6, RBBP7, CEP63, ING4, LPIN2, DDX27, CPNE3, MLEC, ZNF124, NDUFA2, KLF16, IDH3B, GSPT1, SPRY1, STARD10, SLC25A3, ZNF844, P2RY11, MGMT, ZEB2, RNF20, FHIT, DNAJC1, EIF4E2, TEFM, UBAC1, SNRPB2, WDR46, RFX2, CCR7, UQCRFS1, NIFK, CCND2, PCNT, LDB2, DNPH1, PQBP1, H2BC15, AHCY, ECI1, ZFP3, KLRK1, TNRC18, ARHGEF7, NR4A2, CRCP, UFD1, KRR1, SNAP29, TFF3, RBFA, TIGIT, AIF1, CENPL, ECHS1, PSMB7, BCL9L, KCTD20, ICA1L, WDR7, IFT80, RARG, EEPD1, GOPC, APOA1, TNFRSF25, STOML2, CHD6, TRAPPC10, GGCT, SNRPC, AURKB, TMEM41B, S100B, ANP32A, DTHD1, MELK, ASPM, RBBP9, LAPTM4B, UQCRC1, TAGLN, ATP1B3, ELP5, CCDC34, CCDC71L, FIS1, FADD, NQO1, FIZ1, ING2, UBALD2, GNL3, NBEAL1, HMGN5, ATP23, LARP1B, ICAM2, KLRD1, PAPSS1, NUBP1, ORAI2, CTCF, GNAS, EIF3G, RBX1, TP53BP2, PFAS, PELI2, CCT5, TIPIN, TMED3, CCDC112, ZNHIT3, CDCA2, TCEAL9, CCNQ, EPM2A, HPGD, ZSCAN2, SASS6, BIRC2, NUCKS1, ANXA5, LIAS, GPHN, NRP2, VASH1, BCR, BDH2, MBLAC2, CEP41, MAZ, SLC5A3, GEMIN6, XRCC6, ZFP69B, RAB33A, OSTC, PINK1, MED8, EGLN3, HGSNAT, CCDC43, TTF1, TPD52, ILK, CHMP2B, EPSTI1, SCNM1, UCHL3, RBBP8, RRAGC, WDR43, CDC123, DPEP2, RCC1, MSANTD3, GNB1L, CDKN3, IGFBP6, MBD2, KCTD21, EXOSC9, NUDT5, MPND, MTF2, EIF2B2, NDUFB10

Column: NIHMS2017679-supplement-17.xlsx-NK_cells-Table_S5_Differentially_expressed_genes_between_fetal_and_postnatal_samples_in_NK_cells
Genes (189): CLIP4, GIMAP5, EOMES, TLE1, UBE2V1, POLR2J3, CDA, SGSM2, CAMK4, P2RY10, SMURF2, NPIPB5, DDX39B, SUMO4, CD48, DDHD1, CNOT6L, PRF1, TSPYL2, RAD50, CYRIA, SMIM3, GZMA, PLSCR3, H2BC15, BSCL2, SAMD3, ANXA1, PIK3IP1, EGLN2, AKT3, TRAPPC5, WBP1, ERCC5, TTC4, CCL4, CCL4L2, PTAFR, ZDHHC2, GPR171, ANKRD36, RELL1, ITGB2, RWDD3, COTL1, KLRC1, BRD1, TTN, ZNF410, IMPDH1, DGKE, BOLA2B, SSH1, ENTPD1, XCL1, LY6E, KIT, ZNF585A, SIPA1L1, LRRC2, PRSS57, PTGER2, IFITM2, MPP7, CXCR6, BEX2, SIGLEC7, RAC2, SLC71A1, HSPA6, BHLHE40, ZGPAT, IL7R, SCO2, KAT6A, SLC12A6, GZMH, RNF216, PPP6R2, RNASEK, RAPGEF6, ZNF100, SMAD7, APOBEC3H, MATK, ATP6V0C, BICDL1, RFX2, GNL3L, TMEM107, TYROBP, KRT81, WRN, ABCF2, PLCXD2, LAYN, MAN1C1, IRF8, ULK1, TSPAN32, IDS, UBE2L6, PTPRCAP, INO80B, ZNF141, PSTPIP1, SARNP, SMAP2, NLRC3, RAB4B, HMGN4, SYK, HBG1, ST6GALNAC6, DENND2D, TM9SF1, NCR2, DENND4A, ABHD16A, KRT86, PLAC8, PLAAT4, PIF1, GZMK, DDI2, CMC1, AREG, TIPARP, XCL2, CORO1A, PLEK, GZMM, ANKHD1, ZDBF2, B3GNT4, SLC2A3, RBM27, EEF1G, CCR1, KLRK1, VPS13C, IFITM1, ATXN7, GPS2, PBX4, KLRF1, KIFC3, IGFLR1, TESPA1, CLN3, TMEM35B, GIMAP4, SYTL2, TOX2, LTB, H1-5, STAP1, CCZ1B, DPF3, PCNX2, FGR, NPIPB4, BACH2, BOLA2, TESC, SLC7A5, PPP2R5C, FES, CD8A, NKG7, NCR3, ADRB1, DUSP16, CCL3, ZBTB4, RBM4, BCKDHA, PRR12, GNGT2, ATR, TRAT1, ZBED4, CLEC2D, IFT80, RCAN3, ERCC6, TNFRSF18, IFNG, PDE3B
